Source: Rummagene, which extracts columns of genes from supplementary tables. Genes are given as human symbols even where the study used another organism, and not in the table's order.

Genes (127): ABHD10 ABHD11 ACOX1 AGR3 AIMP2 ALOX5 ANPEP ANXA6 APMAP ARCN1 ARPC1A ARPC5 AZU1 BAZ1B BPI BPIFB2 CALR CAMK2D CAMP CANX CAT CES2 CKB CMAS CORO1B CPNE1 CSNK2B CTSS CYBB DCD DCN DHX15 DNAJB1 DSC2 DYSF EHD1 ELANE ELOB EMC7 EPX FTH1 GCA GNS GRHPR GSTO1 HADH HNRNPAB HNRNPR HP HP1BP3 HPRT1 HSP90AB1 ILF3 IPO9 ITGAM ITGB2 KHDRBS1 KIF26B KLK10 KRT19 LCN2 LCP1 MAB21L4 MAPRE1 MGAM MMP9 MNDA MPO MX1 MYDGF MYH14 MYH9 MYO1F NAV3 NCF4 NDUFA11 NDUFA12 NDUFA2 NDUFA5 NRAS OLFM4 ORM1 PADI4 PC PCMT1 PGRMC2 PLA2G4B PLBD1 POLDIP2 PON2 PPIC PRPF19 PRTN3 PSMA3 PSMD11 PSME2 PTPRC RAB10 RAP1B RBM39 RBMX RETN RPL10 RPL17 RPL29 RPS14 RPS16 RPS25 RPS29 RPS6 RUVBL2 S100A12 SAP18 SERPINA3 SERPINB10 SH3GLB1 SPRR1B SRSF3 SUGP2 SUMF2 TLN1 TMED2 TOMM40 TPPP3 TRAP1 TUBB6 VSNL1
Column: 41467_2019_10222_MOESM5_ESM.xls-Sheet1-Differentially_expressed_proteins
Caption: host proteins that were quantified in the upper airway, the mean expression levels of 1**2**  Supplementary Data 2

Genes (1448): A1BG A2M A2ML1 AARS1 ABCD3 ABCE1 ABHD10 ABHD11 ABI1 ABLIM1 ACAA1 ACAA2 ACAD10 ACADM ACADS ACADSB ACADVL ACAT1 ACAT2 ACLY ACO2 ACOT1 ACOT9 ACOX1 ACP3 ACSF2 ACSL1 ACSL3 ACSS1 ACTA1 ACTB ACTG1 ACTN1 ACTN4 ACTR1A ACTR1B ACTR2 ACTR3 ADH7 ADPGK ADPRS ADSS2 AFG3L2 AGFG1 AGPS AGR2 AGR3 AHCY AHNAK AHNAK2 AIFM1 AIMP1 AIMP2 AK2 AK3 AK4 AKR1A1 AKR1B10 AKR1C2 AKR7A2 ALAD ALB ALCAM ALDH16A1 ALDH18A1 ALDH1A1 ALDH1A3 ALDH1B1 ALDH2 ALDH3A1 ALDH3A2 ALDH4A1 ALDH5A1 ALDH6A1 ALDH7A1 ALDH9A1 ALDOA ALDOC ALOX12 ALOX15 ALOX5 ALPL AMY1A ANPEP ANXA1 ANXA11 ANXA2 ANXA3 ANXA4 ANXA5 ANXA6 ANXA7 ANXA8 ANXA9 AP2A1 AP2M1 APAF1 APBA1 APEH APMAP APOA1 APOA2 APOB APOBEC3A APOC1 APOE APRT ARCN1 ARF1 ARF5 ARG1 ARHGAP1 ARHGAP45 ARHGDIA ARHGDIB ARPC1A ARPC1B ARPC2 ARPC3 ARPC4 ARPC5 ARPC5L ARRB2 ASAH1 ASPH ASPRV1 ASS1 ATAD3A ATIC ATL3 ATOH1 ATP11B ATP1A1 ATP1B1 ATP5F1A ATP5F1B ATP5F1C ATP5F1D ATP5ME ATP5MG ATP5PB ATP5PD ATP5PF ATP5PO ATP6V0D1 ATP6V1A ATP6V1B2 ATP6V1D ATP6V1E1 ATP6V1G1 ATP6V1H AZGP1 AZU1 B2M B4GALT1 BAG3 BANF1 BASP1 BAZ1B BCKDHA BDH1 BLMH BLVRA BLVRB BPHL BPI BPIFA1 BPIFA2 BPIFB1 BPIFB2 BPIFB4 BROX BSG BST1 BTN1A1 BUB3 BZW1 C1QBP C1orf116 C3 C4B C4BPA C9 CA6 CACYBP CAD CALM2 CALML3 CALML5 CALR CALU CAMK2D CAMP CAND1 CANX CAP1 CAPG CAPN1 CAPN2 CAPNS1 CAPRIN1 CAPS CAPZA1 CAPZA2 CAPZB CARD16 CARHSP1 CASP14 CAST CAT CBR1 CBR3 CBX3 CCDC146 CCL28 CCT2 CCT3 CCT4 CCT5 CCT6A CCT7 CCT8 CD177 CD59 CDA CDC42 CDK5RAP3 CEACAM8 CEL CES1 CES2 CFB CFL1 CHCHD3 CHI3L1 CHMP1A CHMP1B CHMP2B CHMP3 CHMP4B CHMP5 CHP1 CISD1 CKAP4 CKB CKMT1A CLCA4 CLIC1 CLIC3 CLIC6 CLPP CLTA CLTB CLTC CLU CLYBL CMAS CMPK1 CNDP2 CNN2 CNP CNPY2 CNPY3 COA3 COL1A1 COL1A2 COL3A1 COLGALT1 COMT COPA COPB2 COPE COPG1 COQ6 CORO1A CORO1B CORO1C CORO7 COTL1 COX4I1 COX5A COX5B COX6A1 COX6B1 COX6C COX7A2 COXFA4 CP CPNE1 CPNE2 CPNE3 CPPED1 CPT2 CR1 CRABP2 CRELD2 CRIP2 CRISP3 CRKL CRNN CRP CRYAB CRYBG2 CRYZ CS CSK CSN1S1 CSN2 CSN3 CSNK2A1 CSNK2A2 CSNK2B CSRP1 CST1 CST3 CSTA CSTB CTNNA1 CTNNB1 CTNND1 CTSC CTSD CTSG CTSS CTTN CUL3 CXCL17 CYB5A CYB5B CYB5R1 CYB5R3 CYBB CYC1 CYCS CYFIP2 DARS1 DARS2 DBI DBNL DBT DCD DCN DCTN2 DCUN1D5 DCXR DDOST DDT DDX17 DDX39B DDX3X DECR1 DEFA1 DENR DGLUCY DHRS9 DHX15 DHX9 DLAT DLD DLST DMBT1 DNAH17 DNAJA1 DNAJA2 DNAJB1 DNAJB11 DNAJC11 DNAJC3 DNM2 DNPEP DPM1 DPP7 DPYSL2 DPYSL5 DSC2 DSG1 DSG3 DSP DSTN DUSP14 DYNC1H1 DYNC1LI2 DYNLL1 DYSF ECH1 ECHS1 ECI1 ECM1 EEF1B2 EEF1D EEF1G EEF2 EFTUD2 EHD1 EHD3 EHD4 EIF1AY EIF2S1 EIF3A EIF3B EIF3D EIF3F EIF3G EIF3H EIF3I EIF4A1 EIF4A3 EIF4E EIF4H EIF5 EIF5A EIF6 ELANE ELOB ELOC EMC1 EMC10 EMC2 EMC7 EMC8 ENDOG ENO1 EPB41L1 EPHX1 EPPK1 EPRS1 EPS8L1 EPS8L2 EPX ERAP1 ERH ERLIN1 ERLIN2 ERO1A ERP29 ERP44 ESD ESYT1 ETFA ETFB ETFDH ETHE1 EVPL EWSR1 EZR FABP3 FABP5 FAM162A FAM3D FARSA FARSB FASN FBL FCAR FCGBP FCGR3B FCN1 FDXR FECH FERMT3 FES FGA FGB FGG FGR FH FKBP1A FKBP2 FKBP4 FKBP8 FLG FLG2 FLII FLNA FLNB FLOT1 FLOT2 FMR1 FSCN1 FTH1 FTL FUBP3 FUS FUT5 G3BP1 G6PD GALE GALNT12 GALNT5 GALNT7 GANAB GAPDH GATD3 GBA1 GBE1 GBP6 GBP7 GC GCA GCC1 GDI2 GET3 GFM1 GFUS GGCT GGH GIPC1 GLG1 GLIPR2 GLO1 GLOD4 GLRX3 GLTP GLUD1 GLUL GM2A GMDS GMFG GMPPB GNAI2 GNAI3 GNAS GNB1 GNB2 GNB4 GNS GOLM1 GOT1 GOT2 GPD2 GPI GPX1 GRHPR GRK2 GSN GSR GSTK1 GSTM1 GSTM3 GSTO1 GSTP1 GSTT1 GYG1 GYS1 H1-0 H1-10 H1-2 H1-3 H1-4 H1-5 H2AC14 H2AC20 H2AC6 H2AX H2AZ2 H2BC11 H2BC12 H2BC18 H3-3B H3-7 H3C15 H4C1 HADH HADHA HADHB HBA1 HBB HBG2 HCCS HCK HCLS1 HDHD3 HDLBP HEBP2 HEXB HIBADH HIBCH HINT1 HINT2 HK1 HK2 HK3 HMGA1 HMGB1 HMGCL HMGCS1 HMOX1 HMOX2 HNMT HNRNPA0 HNRNPA1 HNRNPA2B1 HNRNPA3 HNRNPAB HNRNPC HNRNPD HNRNPDL HNRNPF HNRNPH1 HNRNPH2 HNRNPH3 HNRNPK HNRNPL HNRNPM HNRNPR HNRNPU HNRNPUL2 HP HP1BP3 HPRT1 HPX HSD17B10 HSD17B12 HSD17B4 HSDL2 HSP90AA1 HSP90AB1 HSP90B1 HSPA1A HSPA2 HSPA4 HSPA4L HSPA5 HSPA6 HSPA8 HSPA9 HSPB1 HSPB8 HSPD1 HSPE1 HSPH1 HTATIP2 HTN1 HTRA1 HYOU1 IARS2 ICAM3 IDH1 IDH2 IDH3A IDH3B IDH3G IDI1 IFIT1 IFIT2 IGLL5 IL18 IL1RN IL36A IL36G ILF2 ILF3 ILK IMMT IMPDH2 IPO9 IQGAP1 IQGAP2 ISG15 IST1 ITGAL ITGAM ITGB2 ITIH4 IVD IVL JCHAIN JUP KARS1 KATNAL2 KGD4 KHDRBS1 KHSRP KIF26B KLK10 KLK13 KLK14 KNG1 KPNB1 KRT1 KRT10 KRT13 KRT14 KRT15 KRT16 KRT17 KRT18 KRT19 KRT2 KRT23 KRT24 KRT3 KRT31 KRT34 KRT36 KRT4 KRT5 KRT6A KRT6B KRT7 KRT72 KRT73 KRT76 KRT78 KRT8 KRT80 KRT84 KRT85 KRT9 LACRT LALBA LAMP1 LAMP2 LAP3 LARS1 LASP1 LCN1 LCN15 LCN2 LCP1 LCP2 LDHA LDHB LGALS1 LGALS3 LGALS3BP LGALS7 LGALSL LMAN1 LMAN2 LMNA LMNB1 LMO7 LONP1 LPO LRCH2 LRPPRC LRRC47 LRRC59 LSM8 LTA4H LTF LUM LYN LYNX1 LYPD3 LYZ MAB21L4 MACROH2A1 MACROH2A2 MANF MAOA MAOB MAP2K1 MAP2K3 MAPK13 MAPK14 MAPK3 MAPRE1 MARCKS MAT2A MCCC1 MCCC2 MCU MDH1 MDH2 ME2 MFGE8 MGAM MGLL MGP MIF MLF2 MMP8 MMP9 MMUT MNDA MOGS MPO MPP7 MPST MRPL12 MRPL17 MRPL19 MRPL4 MRPL41 MRPL46 MRPL48 MRPL50 MRPL57 MRPS14 MRPS34 MSLN MSN MTHFD1 MUC1 MUC2 MUC4 MUC5AC MUC5B MUC7 MVB12A MVP MX1 MX2 MYCBP MYDGF MYH14 MYH9 MYL1 MYL12A MYL6 MYLK MYO1C MYO1D MYO1E MYO1F MYO1G NAA10 NACA NAGK NAMPT NANS NAP1L1 NAP1L4 NAPA NAPG NAPRT NARS1 NAV3 NAXD NCCRP1 NCF1 NCF4 NCLN NDRG1 NDRG2 NDUFA10 NDUFA11 NDUFA12 NDUFA13 NDUFA2 NDUFA5 NDUFA6 NDUFA7 NDUFA9 NDUFB1 NDUFB10 NDUFB11 NDUFB4 NDUFB5 NDUFB6 NDUFB7 NDUFB8 NDUFB9 NDUFS1 NDUFS2 NDUFS3 NDUFS4 NDUFS5 NDUFS6 NDUFS7 NDUFS8 NDUFV1 NDUFV2 NFKB1 NHERF1 NIBAN2 NIPBL NIPSNAP1 NIPSNAP2 NIPSNAP3A NME1 NNT NOMO3 NONO NPC2 NPEPPS NPM1 NQO1 NRAS NRBP1 NSF NSFL1C NSUN6 NT5C2 NT5C3A NUCB1 NUCB2 NUCLEOLIN NUDT5 NUP54 NUTF2 OAS2 OAS3 OAT OGDH OLA1 OLFM4 OPA1 OPRPN ORM1 OSTF1 OTUB1 OXCT1 OXSR1 P4HB PA2G4 PABPC1 PABPC4 PADI1 PADI2 PADI4 PAFAH1B2 PAICS PAK2 PALLD PARK7 PARP14 PARP4 PC PCBP1 PCBP2 PCCB PCK2 PCMT1 PCYOX1 PDCD6 PDCD6IP PDHA1 PDHB PDIA3 PDIA4 PDIA6 PDLIM1 PDLIM2 PDP1 PDXK PEBP1 PEF1 PFDN2 PFKL PFKP PFN1 PGAM1 PGD PGK1 PGLS PGLYRP1 PGM2 PGRMC1 PGRMC2 PHB1 PHB2 PHGDH PIGA PIGR PIP PITHD1 PITPNB PITRM1 PKM PKP1 PKP3 PLA2G2A PLA2G4B PLBD1 PLCG2 PLCH1 PLEC PLG PLGRKT PLIN3 PLS3 PLXNB2 PMPCA PMPCB PMVK PNP PNPT1 POF1B POFUT1 POGLUT3 POLDIP2 PON2 POR PPA1 PPA2 PPIA PPIB PPIC PPIF PPL PPOX PPP1CB PPP2CA PPP2R1A PPP2R2A PRCP PRDX1 PRDX2 PRDX3 PRDX4 PRDX5 PRDX6 PRG2 PRIM2 PRKAR1A PRKAR2A PRKCB PRKCD PRKCSH PRMT2 PRMT5 PRPF19 PRPS1 PRPSAP2 PRR27 PRR4 PRSS27 PRTN3 PRXL2A PSAP PSMA1 PSMA2 PSMA3 PSMA4 PSMA5 PSMA6 PSMA8 PSMB1 PSMB4 PSMB6 PSMC1 PSMC2 PSMC3 PSMC4 PSMC5 PSMC6 PSMD1 PSMD10 PSMD11 PSMD14 PSMD2 PSMD3 PSMD5 PSMD6 PSME1 PSME2 PTBP1 PTGES3 PTGR1 PTPN1 PTPN6 PTPRC PTPRJ PTX3 PURA PYGL RAB10 RAB11A RAB11FIP1 RAB14 RAB1B RAB27A RAB31 RAB39A RAB3D RAB5A RAB7A RAB8A RAC1 RAC2 RACK1 RAE1 RALA RALB RALY RAN RANBP1 RAP1A RAP1B RARRES1 RARS1 RBBP7 RBM10 RBM3 RBM39 RBM47 RBMX RBP1 RCN1 RETN RHOA RHOG RIT1 RNASE2 RNASE3 RNASE7 RNH1 RNPEP RP2 RPA3 RPL10 RPL10A RPL11 RPL12 RPL13 RPL13A RPL14 RPL15 RPL17 RPL18 RPL18A RPL19 RPL21 RPL22 RPL23 RPL23A RPL24 RPL26 RPL27 RPL27A RPL28 RPL29 RPL3 RPL30 RPL31 RPL32 RPL34 RPL35 RPL35A RPL36 RPL36A RPL37 RPL37A RPL4 RPL5 RPL6 RPL7 RPL7A RPL8 RPL9 RPLP0 RPLP1 RPLP2 RPN1 RPN2 RPS10 RPS11 RPS12 RPS13 RPS14 RPS15A RPS16 RPS17 RPS18 RPS19 RPS2 RPS20 RPS21 RPS23 RPS24 RPS25 RPS26 RPS27 RPS27A RPS28 RPS29 RPS3 RPS3A RPS4X RPS5 RPS6 RPS7 RPS8 RPS9 RPSA RTCB RTRAF RUVBL1 RUVBL2 S100A10 S100A11 S100A12 S100A14 S100A16 S100A2 S100A4 S100A6 S100A7 S100A8 S100A9 S100P SAA1 SAA2 SAMD9 SAMHD1 SAP18 SAR1A SBSN SCCPDH SCEL SCFD1 SCGB1D1 SCGB2A1 SCIN SCO1 SCP2 SDCBP SDF2L1 SDHA SDHB SEC13 SEC31A SEL1L SERPINA1 SERPINA3 SERPINB1 SERPINB10 SERPINB13 SERPINB2 SERPINB3 SERPINB4 SERPINB5 SERPINB6 SERPINC1 SERPINH1 SET SFN SFPQ SFXN1 SFXN3 SH3BGRL2 SH3BGRL3 SH3GL1 SH3GLB1 SH3GLB2 SHMT2 SHTN1 SLC12A1 SLC25A1 SLC25A13 SLC25A24 SLC25A3 SLC25A5 SLC25A6 SLC4A4 SLIRP SLPI SMS SMU1 SNAP91 SNAPIN SND1 SNRPD2 SNRPD3 SNRPE SNRPN SNX1 SNX3 SOD1 SOD2 SORL1 SP100 SPA17 SPATA18 SPCS2 SPINK5 SPRR1A SPRR1B SPRR2A SPRR2B SPRR3 SPTAN1 SPTBN2 SPTBN4 SQOR SRI SRP14 SRSF1 SRSF10 SRSF3 SRSF7 SRSF9 SSBP1 SSR1 SSR4 ST13 ST6GAL1 STAT1 STATH STIM1 STIP1 STK24 STK4 STOM STOML2 STRAP STXBP2 SUB1 SUCLA2 SUCLG1 SUCLG2 SUGP2 SULT2B1 SUMF2 SUMO2 SUN2 SYNCRIP SYNE1 SYTL1 TACSTD2 TAF15 TAGLN2 TALDO1 TAPBP TARDBP TARS1 TBCA TCN1 TCP1 TF TFAM TGM1 TGM2 TGM3 THEMIS2 TIAM1 TIMM8A TIMM9 TKT TLN1 TM9SF4 TMED10 TMED2 TMED4 TMED5 TMED7 TMED9 TMOD3 TMPRSS11B TMPRSS11D TMPRSS11E TMSB10 TMSB4X TOLLIP TOMM40 TOMM70 TOR1AIP1 TPD52 TPI1 TPM4 TPP1 TPPP3 TPRG1 TPT1 TRADD TRAP1 TRAPPC3 TRIM16 TRIM23 TRIM25 TRIM28 TRIM29 TRIM33 TRIP10 TSFM TSG101 TST TTLL12 TTR TUBA1A TUBA1B TUBA1C TUBA4A TUBB TUBB2A TUBB3 TUBB4B TUBB6 TUFM TWF1 TXN TXNDC12 TXNDC5 TXNL1 TYMP U2AF2 UBA1 UBE2D3 UBE2I UBE2L3 UBE2N UBE2V2 UFC1 UGDH UGGT1 UGP2 UNC13D UPP1 UQCRB UQCRC1 UQCRC2 UQCRFS1 UQCRH UQCRQ USP14 USP36 USP5 USP7 UTRN VAPA VAPB VARS1 VASP VAT1 VCL VCP VDAC1 VDAC2 VDAC3 VIM VMO1 VN1R5 VNN2 VPS26A VPS29 VPS4B VSNL1 VTA1 VTN WARS1 WASHC4 WBP2 WDR1 XDH XRCC5 XRCC6 YARS1 YOD1 YWHAB YWHAE YWHAG YWHAH YWHAZ ZG16B ZNF185
Column: 41467_2019_10222_MOESM7_ESM.xlsx-Figure_2a-Figure_2a
Caption: Data underlying Figs. **1**  Source Data

Genes (33): ALOX5 ANPEP ARPC5 AZU1 BPI CAMP CAT CPNE1 CTSS CYBB ELANE EPX FTH1 GCA GNS HSP90AB1 ITGAM ITGB2 LCN2 MGAM MMP9 MNDA MPO OLFM4 ORM1 PRTN3 PTPRC RAB10 RAP1B RETN S100A12 SERPINA3 SERPINB10
Column: 41467_2019_10222_MOESM7_ESM.xlsx-Figure_2d-Unnamed_1
Caption: Data underlying Figs. **1**  Source Data

Genes (9): CSNK2B RPL10 RPL17 RPL29 RPS14 RPS16 RPS25 RPS29 RPS6
Column: 41467_2019_10222_MOESM7_ESM.xlsx-Figure_2e-Unnamed_1
Caption: Data underlying Figs. **1**  Source Data

Genes (18): ACTB ANPEP AZU1 B2M BPI CAMP CTSS ELANE GNS ITGAM ITGB2 LCN2 MGAM MMP9 MPO OLFM4 ORM1 PRTN3
Column: 41467_2019_10222_MOESM7_ESM.xlsx-Figure_5-Figure_5
Caption: Data underlying Figs. **1**  Source Data

Paper: PMC6525170
